Paper: PMC9347679
Gene lists read by software from the paper's tables and supplementary files (Rummagene). Names were converted to human gene symbols, whatever the organism studied; row order is not kept.

Column: ALL-9999-0-s004.xlsx-Sheet_1-Assay; ALL-9999-0-s002.xlsx-Sheet_1-Assay
Genes (165): CDSN, IRAK1, TNFSF14, NCR1, IRF9, ICA1, IRAK4, CLEC6A, MASP1, IL4, IL2, CXCL1, ITGA6, TNFRSF11B, CCL20, CCL7, IL12RB1, LY75, ADA, CXCL8, KPNA1, STAMBP, IL17A, CCL2, CD8A, CD6, LIF, IL12B, CXCL11, LIFR, CXCL9, CLEC4D, ARNT, TGFA, BACH1, FGF19, IL10RB, TRIM5, CLEC4C, MGMT, LAG3, TRIM21, FAM3B, CCL25, DCTN1, SIRT2, TNFSF12, CKAP4, FGF2, PLXNA4, KRT19, ITGB6, PRDX3, PIK3AP1, EGLN1, TNFSF11, NGF, HSD11B1, TSLP, GLB1, EIF4G1, NTF4, IL10, EIF5A, SIT1, DNER, ARTN, CCL19, TNF, IL7, NTF3, ZBTB16, AREG, IL20RA, SLAMF1, ITGA11, STC1, CLEC7A, PRKCQ, IFNG, EDAR, GDNF, PSIP1, TNFSF10, CX3CL1, PRDX1, DPP10, FXYD5, TPSAB1, CLEC4A, LAMP3, IFNLR1, LILRB4, CCL11, BTN3A2, NF2, CXADR, IL10RA, RIGI, CST5, TANK, CLEC4G, IL17C, TREM1, HNMT, GALNT3, HGF, PPP1R9B, IL5, KLRD1, DFFA, IL13, PTH1R, SRPK2, FCRL6, FCRL3, CCL3, CCL28, BIRC2, SH2D1A, HCLS1, KITLG, NFATC3, JUN, HEXIM1, MMP10, SULT1A1, OSM, PADI2, S100A12, CD83, CD244, AXIN1, TRAF2, CCL23, CD40, CXCL10, IL18, SH2B3, CXCL6, VEGFA, MILR1, DCBLD2, CNTNAP2, CD5, CXCL12, CD274, CCL4, ITM2A, CD28, PRDX5, LTA, CXCL5, IL33, IL2RB, CSF1, SPRY2, CCL13, IL6, TNFRSF9, DAPP1, NRTN, DGKZ, CDCP1, CCL8
